Paper: PMC9928517
Source: Rummagene, which extracts columns of genes from supplementary tables. Genes are given as human symbols even where the study used another organism, and not in the table's order.

Column: DM2023-2295788.nxml--Upregulated
Caption: downregulated genes were CCND1, MTOR, HSPA4, FOS, MCL1, ERBB2, CDKN1A, CREB1, MAPK1, and AR (**Table 3**)  The top 10 hub genes of the significantly upregulated and downregulated DEMs by MCCGeneCCND1MTORHSPA4FOSMCL1ERBB2CDKN1ACREB1MAPK1AR
Genes (10): MMP9, SMAD4, IGF1R, NOTCH1, EGFR, HSP90AA1, RHOA, CDH1, CDC42, IL1B

Column: DM2023-2295788.nxml--Unnamed_2
Genes (10): MAPK1, CDKN1A, HSPA4, FOS, AR, ERBB2, MCL1, MTOR, CCND1, CREB1
